Source: Rummagene, which extracts columns of genes from supplementary tables. Genes are given as human symbols even where the study used another organism, and not in the table's order.

Genes (10): CD82, CRYBG1, DENND2B, KLF6, MMP11, RECK, SDCBP, ST13, ST14, ST7
Column: ACEL-24-e14357-s002.xlsx-Tables_of_content-Chronic_polypharmacy_monotherapy_and_deprescribing_Understanding_complex_effects_on_the_hepatic_proteome_of_aging_mice

Paper: PMC11709111
